Paper: PMC5534309
Source: Rummagene, which extracts columns of genes from supplementary tables. Genes are given as human symbols even where the study used another organism, and not in the table's order.

Column: LCI2017-6914976.nxml--Gene_name
Caption: (1 − 0.05)(1/15) (15 genes were studied) to provide a relative estimate of significance (**Table 2**)  Significance levels of differences in RAS and RAS-related protein gene expression in lung tumor and normal lung tissue based upon log2 valuesAGTRENACEAGTR1AGTR2ATP6AP2CMA1LNPEPENPEPANPEPACE2MMEPRCPPREPMAS1
Genes (14): ACE, ACE2, AGT, AGTR1, AGTR2, ANPEP, ATP6AP2, CMA1, ENPEP, MAS1, MME, PRCP, PREP, REN

Column: LCI2017-6914976.nxml--GENE
Genes (15): ACE, ACE2, AGT, AGTR1, AGTR2, ANPEP, ATP6AP2, CMA1, ENPEP, LNPEP, MAS1, MME, PRCP, PREP, REN
